Paper: PMC11361633
Source: Rummagene, which extracts columns of genes from supplementary tables. Genes are given as human symbols even where the study used another organism, and not in the table's order.

Column: develop-151-202816-s1.pdf-1-Antigen
Genes (6): SOX2, FABP7, PRDM16, PROX1, EBF1, CD44
